Gene lists read by software from the paper's tables and supplementary files (Rummagene). Names were converted to human gene symbols, whatever the organism studied; row order is not kept.

Genes (5): C5, H1-0, C4A, HMX1, C3
Column: ADVS-9999-e76523-s002.pdf-11-For; ADVS-13-e76523-s001.pdf-11-For

Paper: PMC13379262
